Gene lists read by software from the paper's tables and supplementary files (Rummagene). Names were converted to human gene symbols, whatever the organism studied; row order is not kept.

Genes (15): ZFHX3 CHEK2 KMT2D FAT1 ATM TERT TP53 SETD2 PTEN RB1 NOTCH1 TSC2 TET2 APC ATRX
Column: life-15-01909.nxml-Table_2-Gene

Genes (14): NCOR1 PPM1D MLH3 SLFN11 ALK PIK3C2B ERRFI1 FANCE CDKN1B TSC1 CCN6 CHEK2 STAT3 ASXL2
Column: life-15-01909.nxml-Table_4-Gene_Chi-Squared

Genes (7): TP53 PTEN NOTCH1 TSC2 RB1 SETD2 TERT
Column: life-15-01909.nxml-Table_5-A

Genes (7): KMT2D RB1 FAT1 PTEN NOTCH1 TSC2 ZFHX3
Column: life-15-01909.nxml-Table_5-B

Paper: PMC12734498
